Source: Rummagene, which extracts columns of genes from supplementary tables. Genes are given as human symbols even where the study used another organism, and not in the table's order.

Genes (95): HNRNPA2B1 UBTF EIF3L POM121 BCLAF1 UHRF1 PLK1 HSP90AB1 RPS11 ATP1A1 EIF3G RPL31 TUBB2A RPS10 SLC25A6 RPL17 EEF1A1 SERBP1 FASN RPS13 CCT8 CCT2 ACLY RPS4X PRPF31 SFPQ MCM2 RPS7 RBMX HSPD1 TRIM28 RBM10 HSPA1A HNRNPA1 GTF3C2 RPL38 HSPA8 HNRNPH1 ARHGEF1 HSPA5 IMPDH2 TFRC RPL23 POLD3 RBM39 EFTUD2 PSMD2 CKAP2 THRAP3 RPS14 RPS2 RPS3 ALDOA MCM7 CCT4 DCD RPS25 AGL RPS23 RPS16 VIM CIRBP HSP90AA1 HNRNPU PRPF19 FAU CKAP5 RPS18 RPL9 EIF3A PRDX6 DDX3X RPS15A PRMT5 EIF3B UFL1 CCT3 LSM14A LDHA ENO1 EIF4B RPS15 RPL6 HNRNPK KPNB1 LDHB MYH2 AHSA1 RPS20 RPL11 PSMD3 ZC3HAV1 RPL13 RPL22 RPS3A
Column: mmc1.xlsx-AHA1_AT12_shortlist-Gene_Name
Caption: Supplementary material

Genes (398): RPL23 PRMT5 BMP2K H2AJ FASN PKM LARP1 RPS27 RBM39 PHB1 PCBP3 PNN ZC3HAV1 HNRNPUL1 RRP1 UBTF CCT2 RFC4 TRPV1 SF1 SERBP1 TIMM44 HNRNPDL EIF3L ADAR DSP CAD DNM2 DHX15 ALDOA FSIP2 EIF2S3 FARSA EFTUD2 RPS25 CTPS1 SAFB WBP11 FBL THRAP3 EIF3C RPS2 RPL10A NKAP HSP90AA1 SRRT CEP170 EIF4A2 EPB41L2 YBX1 PFKP FXR1 ABCF2 RPL22 HROB ABCE1 SYNCRIP RPL30 KIF5B YBX3 EIF3I C18orf32 PCBP1 RIMS2 CRAMP1 LETM1 MCM4 RPS16 DUSP12 PRRC2C IQGAP1 COPA HSP90B1 RNGTT PRKDC XRCC5 CCT8 EXOSC10 EIF1AY PRKACB PYGB EIF3G TRIM28 MCF2L2 ATAD3A HSPA8 ENO1 LIMA1 COL1A1 PLK1 EEF2 UNKL G3BP2 ARHGAP1 KPNB1 RPL17 NXF1 RPN1 CFAP69 SART1 ZCCHC3 HNRNPA1 CNN1 RPS14 FBXL13 MYBBP1A ABCF1 KCNK1 SFXN1 PSMD6 VIM LRPPRC EIF4B LSM14A AXDND1 EIF3B HNRNPU AKAP8L ACTN1 DDX43 CCT6A PPP1R16B RPL3 PDE12 MSH6 HNRNPC HELLS DCAF1 MCM7 SEC61B HSP90AB1 RPL13 CHCHD3 BMS1 ATP1A1 CNP LRRC47 ZFP91 GIGYF2 RPL11 BCLAF1 SH3D19 CCDC144A ATP5PO RPL8 NAA10 CC2D1A ARHGEF40 UQCRC1 SRP72 KRT6B RPS23 RPL31 PPFIA2 CCT7 PPP1R12A RPS19 PRMT8 RBM26 RPL24 TSR1 ATP5F1A AP1G1 KHDRBS1 SPATA31A5 UBC TCERG1 RPS7 NUB1 SCN11A RPS6 TIMP4 XRN2 LDHA RPLP0 MCM2 PRPF31 IARS1 EIF2S2 DBR1 PUS7 ACLY MARK2 H3C1 HNRNPD EEF1A1 PSMD3 RIOK1 HADHA WDR6 DYNC1H1 RPL26 RASGRF1 TRMT1L UQCRC2 SLC25A5 PRRC2A EIF3D RPL9 FCRL4 UHRF1 TIMM50 KLC1 MYH2 ARHGAP33 HSPA1A HNRNPA0 TUBB2A SNRPB2 RPL37A RAVER1 CBLN3 FRAS1 NUFIP2 RPS20 DDX23 UFL1 GOLGA2 POLDIP3 RPS15 RPS4X MTHFD1L LARP4 IMPDH2 NCBP3 GAPDH SMARCA5 FEZ2 KYAT3 ZGPAT RPS5 IGF2BP1 GTF2I TFRC TBC1D4 RANBP2 COPB2 JMY ARAP1 CCT3 BYSL ARF4 SART3 SFPQ HNRNPM ZC3H14 RPL5 SF3B2 SCYL1 ILF3 CASC3 SNRNP200 MTA2 RPL4 STIP1 TOP1 CLASP1 CKAP2 DHX9 NSUN2 HNRNPH1 GTF3C2 PSMD2 KIF13B FAU MATR3 ATP2A2 PKN1 WDR77 SERPINH1 KHSRP KIFC1 CIRBP FAM91A1 POM121 TFAP2D DDX5 BPIFB1 VCP ZC3H15 RPL38 PSMC5 TRAPPC5 RRP12 NAA15 OSBP CDC73 NEGR1 SEC63 SLC25A6 RBM10 CDC5L RIMBP2 PYGL SHROOM3 HSPD1 EIF3A DDX41 NSRP1 CDH16 CLPX NOB1 PRPF19 EIF4G3 RPL27A RPS11 SNIP1 IGF2BP3 POLD1 PHB2 RPL29 LDHB DHX30 AGL NCAPD2 MCM6 RPL7 RPS3A NCAPG AHSA1 DDX17 SF3B1 PDS5A RBM14 RPL18 RPS15A CKAP5 RPSA CCAR2 ASH1L EIF4G2 DDX3X LARP4B MYH9 ZC3H11A RBMX RPL10 RPL6 PIK3R4 RPS10 PFKM DNAJB12 RPS18 SUCLG1 MCM5 RPL35 UPF1 EIF4G1 IRS4 DDX18 LRRC41 PRDM15 CANX RPS13 KLC2 H4C1 ELAVL1 KPNA1 MDC1 MCM3 DHX38 HNRNPK AARS2 HNRNPAB ZFR CCT4 ZW10 TTLL4 IK ESYT2 C1QBP DCD STAG1 PLEKHA7 SH3BP5L LTA4H P3H1 YWHAE ARHGEF1 PRPF3 SEPTIN9 TCP1 KLC4 BLOC1S3 TRMT10C FAM120A RPS3 FMR1 HSPA5 PRPF6 THUMPD3 HNRNPA2B1 MICALL2 UTP20 PRDX6 PES1 POLD3 USP53
Column: mmc1.xlsx-AHA1_AT12_proteinGroups-Gene_Name
Caption: Supplementary material

Paper: PMC4659802
